Paper: PMC3491828
Source: Rummagene, which extracts columns of genes from supplementary tables. Genes are given as human symbols even where the study used another organism, and not in the table's order.

Column: emmm0004-0964-SD2.pdf-35-CBLB
Caption: the patients, including age, gender, post-operatory survival and the development of metastasis (Supporting Information **Table S1**)
Genes (6): GMPR2 ATP6V0A2 SYNJ1 MBP AIMP1 NEDD4

Column: emmm0004-0964-SD2.pdf-40-MR1
Caption: the patients, including age, gender, post-operatory survival and the development of metastasis (Supporting Information **Table S1**)
Genes (12): CXCL6 ITSN1 CD68 PREX1 CDK6 CXCL1 B4GALT1 TRAF6 RUNX1 AZU1 CERT1 KAT6A

Column: emmm0004-0964-SD2.pdf-41-CSF1
Caption: the patients, including age, gender, post-operatory survival and the development of metastasis (Supporting Information **Table S1**)
Genes (14): CEBPA SCARB1 HIP1R IL11 CORO1A TGFB1 PLSCR1 M6PR TIRAP CASP8 PPARG SNX17 NCOA2 CBFB

Column: emmm0004-0964-SD2.pdf-42-GO_ID
Caption: the patients, including age, gender, post-operatory survival and the development of metastasis (Supporting Information **Table S1**)
Genes (9): RUNX1 ABCA1 ACIN1 NFKBIA NR1H3 ZNF675 PPARA AGTR1 CALCA

Column: emmm0004-0964-SD2.pdf-43-Unnamed_0
Caption: the patients, including age, gender, post-operatory survival and the development of metastasis (Supporting Information **Table S1**)
Genes (8): PLA2G10 CSF1 CARTPT PMF1 ITGB3 ADIPOQ NFKB1 NR1H2

Column: emmm0004-0964-SD2.pdf-44-ACTA2
Caption: the patients, including age, gender, post-operatory survival and the development of metastasis (Supporting Information **Table S1**)
Genes (17): CDH1 CTNNB1 DDR2 MMP2 FGFR2 LEF1 CLDN1 CLDN3 FOXC2 ITGAV CDH2 MITF CLDN7 FMR1 EDN1 KRT19 CAV2

Column: emmm0004-0964-SD2.pdf-45-MUC1
Caption: the patients, including age, gender, post-operatory survival and the development of metastasis (Supporting Information **Table S1**)
Genes (8): SNAI3 STAT3 ZIC2 S100A4 SOX9 OCLN TGFBR3 TWIST2
